Paper: PMC11855738
Gene lists read by software from the paper's tables and supplementary files (Rummagene). Names were converted to human gene symbols, whatever the organism studied; row order is not kept.

Column: genes-16-00140.nxml-Table_1-Target_Genes_Pathways
Genes (20): ALKBH3, ARID3A, BCL6, CTNND2, DARS1, EFNA3, EPHB4, FOXA3, FOXC2, MTA2, RBM39, SLC7A11, SNCG, TIMP2, TRIM14, TXNIP, WT1, WTAP, YBX1, ZEB1
